Paper: PMC4140466
Gene lists read by software from the paper's tables and supplementary files (Rummagene). Names were converted to human gene symbols, whatever the organism studied; row order is not kept.

Column: supp_ddu200_ddu200supp_table2.docx-0-Genes
Caption: Supplementary Data
Genes (10): SYT12, KIF3A, KIF5A, VAMP2, DYNC1LI2, KLC1, TTBK1, SYN1, MAPT, DLG4
